Paper: PMC6446412
Source: Rummagene, which extracts columns of genes from supplementary tables. Genes are given as human symbols even where the study used another organism, and not in the table's order.

Column: 40104_2019_340_MOESM1_ESM.xls-Additional_file_1-Kolumna5
Caption: of 525 DETs and 280 DEGs were determined in the current study. We identified **1**  An overview of up and down regulated genes [P < 0.05; (log2) fold change] in the ovaries of flutamide-treated piglets (XLS 95 kb)
Genes (186): ABCC9, ACTL7B, ADAM23, ADAMTS1, ADCY5, ADD2, ADGRE1, ADM, AGR2, AGTR2, AHSG, AK7, ALAS2, ALDH1A1, ALOX15, APCDD1L, ARAP2, ARMC3, ASIP, ASTL, BATF2, BAZ1A, BRCA2, BTD, C1QL3, C1orf141, C2, C3, C4BPA, C6, C6orf118, C7, CATSPERB, CDH19, CEBPZ, CEL, CENPE, CEP350, CERKL, CFAP161, CFAP210, CFAP45, CFAP52, CFTR, CHST2, CIITA, CILP2, CIMAP1B, CLGN, COL17A1, COL28A1, COL2A1, COL9A2, CST9L, CYP11A1, DCDC2, DEFB1, DIAPH3, DMD, DNAH1, DNAI2, DNAI4, DNAJC2, DPEP2, DPP6, DPY19L2, DTHD1, ECT2L, ESF1, FAM216B, FANCM, FCER1A, FLI1, FOXJ1, FOXR2, FRK, FRMD3, FRMPD2, GABRG1, GABRR2, GALNT3, GCC2, GOLGA4, HBB, HBM, HCRT, HDC, HOOK1, HOXB13, HPX, HTR1A, IGSF5, IQUB, IRF1, ITGBL1, ITIH2, KCNJ5, KERA, KIF18A, KIF19, KIF20B, KIF21A, KIF27, KIF3A, KLHDC7A, KLHL14, KRT32, KTN1, LCN2, LRRIQ1, MAK, MNS1, MUC1, MYH14, NPHS2, NPTX1, NRK, NTS, OPA1, OPRK1, OVGP1, P3H2, PARPBP, PDGFD, PI15, PNLIPRP2, PON3, PTPN20, ROCK1, RSPH4A, RXFP1, SAMD9, SEMA3G, SERPINA1, SERPINA6, SERPINB5, SFRP5, SFXN5, SGO2, SLC16A14, SLC17A1, SLC1A4, SLC28A2, SLC28A3, SLC2A6, SLC30A2, SLC34A2, SLC7A11, SMC4, SMOC1, SNTN, SPATA18, SPATA31F1, STMN2, STMND1, SYCP1, SYCP2, TBC1D32, TBX20, TEX15, TEX26, TG, TGFBR2, THSD4, TLR7, TMEM212, TMPRSS11E, TNNI1, TOPAZ1, TREH, TRIM29, TRIP11, TTC7A, TTLL6, VIPR1, VNN2, VWA3A, WNT2, XDH, ZBBX, ZBTB32, ZNF518A, ZNF567, ZP2, ZP4, ZSWIM2
